Paper: PMC3568399
Gene lists read by software from the paper's tables and supplementary files (Rummagene). Names were converted to human gene symbols, whatever the organism studied; row order is not kept.

Column: v1.xml-Table_1-Gene
Genes (6): CD163, MMP9, CD68, CD86, MMP2, TIMP1
